Paper: PMC7664616
Gene lists read by software from the paper's tables and supplementary files (Rummagene). Names were converted to human gene symbols, whatever the organism studied; row order is not kept.

Column: etm-20-06-09390.nxml--Gene_symbol
Caption: and miRTarBase databases were integrated to determine the regulatory associations between miRNAs and mRNAs (**Table III**)  Relationship between mRNAs and miRNA predicted by all three databases (miRTarBase, TargetScan and miRDB) in competitive endogenous RNA networkABHD13ADAMTS14ANKRD50BNC2CCDC80CDCP1CHL1CITED2COL3A1COL5A1COL5A2COLEC12COMMD3-BMI1DYRK2EBF1FGF9FOXN2FZD1FZD7GPR173HES6IGFBP5ITGA11ITGB8ITGBL1KCNJ12KCNQ5LTBP2LTFMSX2NBL1NKX2-5NOVA1NUAK2OLFM4PDZRN4PHYHIPPLSCR4PLXDC1PTPRFRAB23S1PR1SLC4A1SNTB2SPATS2LSPOCK2SPTLC3SVOPSYT7SYTL4TBXA2RTHSD7ATHY1TMEM119TSPAN12VCANVWA1
Genes (20): RNASE2 HLA-DQB1 DEFA4 SCGB2A2 BIRC7 KLK11 HLA-DRB5 LTF CLC SYT7 LCN2 PLA2G2A HP MMP8 CEACAM8 HBD GINS3 GPR20 CEBPE CCNA1

Column: etm-20-06-09390.nxml--Gene
Genes (57): LTBP2 SYT7 TSPAN12 NOVA1 PDZRN4 IGFBP5 CDCP1 RAB23 FGF9 PLXDC1 NKX2-5 COL5A2 ITGBL1 SNTB2 BNC2 NBL1 SPATS2L COL3A1 PLSCR4 SYTL4 MSX2 KCNJ12 SLC4A1 ABHD13 PHYHIP CCDC80 THY1 ANKRD50 VWA1 SPTLC3 HES6 SVOP ITGB8 COLEC12 S1PR1 ADAMTS14 PTPRF EBF1 SPOCK2 FZD7 CHL1 GPR173 FOXN2 KCNQ5 ITGA11 THSD7A CITED2 DYRK2 LTF OLFM4 FZD1 VCAN TBXA2R COMMD3-BMI1 COL5A1 TMEM119 NUAK2
